Paper: PMC6842565
Source: Rummagene, which extracts columns of genes from supplementary tables. Genes are given as human symbols even where the study used another organism, and not in the table's order.

Column: peerj-07-8024-s007.xlsx-Table_S8-target
Caption: TargetScan. Three networks were presented in Fig. S2, the miRNA-target mRNAs were list in **Supplemental File 5**  Putative mRNA targets that may share MREs with CACS8 (Table S8), LINC01842 (Table S9) and VPS9D1-AS1 (Table S10), respectively  Click here for additional data file
Genes (274): ACP2, AICDA, AIF1, AKR1D1, APOC2, AR, ARAF, ARL3, ASAH2B, ATG4C, B3GALT5, BASP1, BHLHE22, BOD1L1, BRD4, BTN2A2, C1orf226, CACNG7, CALN1, CAMTA2, CASP14, CAVIN2, CBX3, CC2D2B, CCL14, CCL16, CCL4, CD164L2, CD300E, CD34, CD3E, CD86, CDH8, CDYL2, CEMP1, CEP63, CEP85L, CFAP77, CFAP97D1, CH25H, CIRSR, CLEC5A, CLNK, CLPSL1, CLSPN, COQ3, COXFA4L2, CPLX1, CTRC, CYB561D1, CYP2A6, CYP2A7, DAD1, DBNDD2, DDC, DDT, DIRAS1, DISC1, DLX3, DLX6, DPF2, DPF3, DST, DVL2, EEIG1, EEIG2, EFCC1, ELAVL3, EMX2, ENKUR, EPB41, ERC1, EXTL2, F7, FAIM2, FAM221B, FARSB, FBXL16, FCRL4, FOXL2NB, GALP, GCA, GNG2, GNGT1, GPATCH11, GPR107, GPR139, GRIN2B, GTF2A2, GULP1, H2AC6, H2BW1, HDAC3, HELLS, HEYL, HLA-DQA1, HNF4A, HRH1, IL17RD, IL7R, IRX5, KCNA4, KCND1, KHDC4, KIAA0513, KIF1C, KIF21B, KLK12, KLK4, KLRK1, KRT26, KRT80, LACC1, LHPP, LILRA6, LMLN, LSAMP, LYRM9, LYSMD3, MAGEB6, MC2R, MCFD2, MIS18A, MOCS2, MOG, MPC1, MPZ, MRPL43, MRPS18B, MRPS35, MTERF3, MYOCD, NAP1L5, NCR2, NCR3LG1, NDEL1, NHERF2, NOVA2, NRBP2, OLIG3, OMP, ONECUT3, OR12D3, PAGR1, PAX2, PCDHGA11, PCDHGA4, PCDHGB2, PCDHGB3, PCDHGB4, PDE4A, PDGFA, PDLIM5, PDX1, PEA15, PGF, PGLYRP4, PHF7, PIERCE2, PIGR, PITPNM3, PLA2G2F, PLA2G5, PLA2G7, PLCL1, PLEKHA6, PLN, PLP2, POLR2J2, POLR2J3, POTEE, POU2F2, PPP6R1, PPT2, PRLHR, PRR13, RDX, REP15, RIC3, RIT2, RNH1, RPL36AL, RPL37, RREB1, RSF1, RSPO4, RUNX1T1, RWDD4, SAGE1, SERP2, SH3BGRL, SH3BGRL3, SHOX, SHOX2, SIGLEC15, SLC38A7, SLCO1A2, SMIM8, SMTNL2, SNX27, SOCS3, SOST, SPTSSB, SRSF4, SSH2, ST6GALNAC3, STAT5A, SVBP, SYPL2, TACR1, TBL2, TBX5, TERB2, TFRC, THEMIS, THRA, TLCD2, TMEM126B, TMEM164, TMEM233, TMEM70, TMPRSS4, TNFRSF13B, TNR, TOMM5, TOR2A, TRIM67, TRPV2, TSPAN14, TTF1, TVP23C, UNC13A, UPK3BL1, URM1, VAMP1, VAMP2, VAPB, WIPF2, WNT4, WSCD2, XIRP2, XKR4, ZBTB16, ZBTB7A, ZDHHC22, ZFHX2, ZKSCAN2, ZNF117, ZNF121, ZNF146, ZNF208, ZNF225, ZNF23, ZNF233, ZNF26, ZNF286A, ZNF441, ZNF444, ZNF514, ZNF525, ZNF528, ZNF589, ZNF605, ZNF616, ZNF638, ZNF655, ZNF66, ZNF667, ZNF703, ZNF721, ZNF784, ZNF844, ZNF99, ZSCAN12

Column: peerj-07-8024-s007.xlsx-Table_S9-target
Genes (248): ACLY, ACTMAP, ADIPOQ, ALX4, AMPH, ANXA11, APEX1, ARC, AREL1, ARF3, ARL10, ASB15, ATXN7L3, B4GALNT1, BBLN, BCL2L13, BCL7B, BECN1, BORCS8-MEF2B, C1QTNF3, C1QTNF6, C1orf35, CACNA1I, CALML4, CCDC179, CCL8, CD276, CD7, CDK16, CETN2, CHEK1, CHPF, CIBAR1, CISH, CLDN19, COPZ1, CRAT, CRHR1, CRISP1, CRK, CSF1, CSRNP1, CSRP1, CTXN1, CYP3A5, CYP4A11, CYP4A22, DAB2IP, DBNDD1, DHCR24, DKK4, DMBX1, DPT, E2F5, EIF4E, ERMN, FAM222B, FAM53B, FASTK, FBXO41, FCF1, FDX2, FERRY3, FIGN, FMOD, FOLR3, FRG2, FRG2B, FXYD5, GABRB3, GCFC2, GDF10, GLRX, GLT8D2, GP1BB, GPR37L1, GUCA2A, GUCD1, HAAO, HCK, HGH1, HHLA2, HSPBAP1, IKBKG, INF2, ISY1-RAB43, ITM2C, ITPKB, JADE2, KCTD16, KIF21B, KLF16, KMT2D, KPRP, KRTAP1-5, KRTAP10-9, KRTAP26-1, KSR2, LASP1, LDLRAD2, LHPP, LIFR, LIX1, LMAN2L, LMX1B, LPP, LRTM2, LY6E, LYNX1, LZTS3, MAF, MAFG, MAP1LC3A, MCRIP1, MDGA1, MED22, MEF2B, MIXL1, MLXIP, MNT, MPP2, MRPL50, MS4A1, MYO1C, NATD1, NDRG3, NECTIN1, NEDD4, NFAM1, NHERF2, NPLOC4, NPTXR, NR6A1, NUDT13, NUDT17, P2RY13, PAQR4, PARP3, PATE3, PAX2, PAX4, PCBP3, PCP4, PDAP1, PDE6G, PDPK1, PFKL, PGLYRP2, PHACTR4, PHYHIP, PIRT, PITPNM2, PJA1, PKN1, PML, POFUT4, POM121L12, POU2F1, PPP1R1A, PRM2, PRX, PSAT1, PYCR2, RAB15, RAB1B, RAD23B, RARA, RFLNA, RGS11, RGS4, RSPO4, S100Z, SACK1F, SCAI, SCN2B, SERINC2, SERTM1, SFRP5, SH3GLB2, SHISA3, SIGIRR, SIX5, SLC22A8, SLC2A6, SLC35A5, SLC36A2, SLC6A13, SLC6A17, SLC6A9, SLC7A5, SLC7A8, SMIM3, SNUPN, SPMIP2, SPOCD1, SPRN, STK35, STX1A, SYNDIG1L, SYNGR1, SYNGR3, SYT2, TBC1D13, TCAIM, TEAD3, TEX35, TFE3, THEM5, TINF2, TLN1, TMA7, TMEM201, TMEM217, TMEM229B, TPBGL, TPPP3, TPRN, TRAM2, TRAPPC1, TRAPPC8, TRIM46, TRIM62, TSPAN9, TUBB4A, UBALD1, UBE2G1, UGT3A1, ULK1, UNC13D, VGLL2, VPS53, VTCN1, WDTC1, WNT9A, XKR7, XYLT1, ZCCHC12, ZCCHC18, ZFP36L1, ZNF225, ZNF23, ZNF233, ZNF442, ZNF512B, ZNF561, ZNF732, ZNF791, ZNF83

Column: peerj-07-8024-s007.xlsx-Table_S10-target
Genes (255): ABL1, ABTB2, ADRB3, ANKRD52, AP2M1, APLN, APLNR, ARID3B, ARL15, ATG101, ATN1, ATP6V0E2, ATPAF2, ATXN1L, BCL7A, BET1L, BGN, BLOC1S1, C10orf105, C14orf180, C19orf33, C1QTNF1, CACNG7, CADM4, CBFA2T3, CCDC184, CDCA4, CDK18, CDR2L, CELF1, CES3, CHRNA2, CIB2, CLCF1, CLDN9, CNIH2, COL1A1, COTL1, CPLX2, CRACD, CSMD2, CSRP1, CTRB1, CTRC, CTSO, CTXN2, CYB561, CYB561A3, CYP2W1, DACT3, DBF4B, DENND6B, DIRAS1, DKK3, DUSP15, DUSP3, ELAVL3, ELK1, EPB41L1, EPOP, ERG28, ESAM, EVA1B, FAAP20, FAM131B, FAM234A, FAM89B, FBXL12, FBXO10, FBXO16, FHL3, FMO2, FOXE1, FOXL2NB, FOXP3, FOXP4, GAB4, GAL3ST3, GJB4, GJD3, GPR108, GPR37L1, GRIK3, GSTM5, H3C14, H3C15, HEATR9, HMGA1, HNF4A, HOXB5, HRK, HSP90AB1, ID1, IK, IL1RN, IL2RB, INAVA, JOSD2, KAT8, KCNC3, KMT2D, KRT3, KRTAP10-1, KRTAP10-10, KRTAP10-5, KSR2, LAD1, LCN1, LIMD2, LRTM2, LRTOMT, LURAP1, LY6G6C, MAP1A, MBD3, MCAM, MFRP, MIDN, MINK1, MKLN1, MKNK2, MN1, MNT, MOB3B, MPZ, MS4A15, MTMR11, MTSS2, MUC3A, MYDGF, MYL11, NAT16, NDUFA3, NDUFAF2, NDUFS7, NECTIN1, NELFB, NFASC, NFIC, NFIX, NGEF, NHERF2, NKX2-5, NOS1AP, NOVA2, NPLOC4, NR1D1, NUDT18, OAF, OBP2A, OSGIN1, PACS1, PARP10, PAX5, PDE4A, PDX1, PEPD, PFN1, PGAM1, PITPNM3, PLA2G2D, POLD4, POLH, POLL, PPCS, PPP1R14B, PPP1R9B, PRKACA, PRSS8, PRX, PRXL2B, PSAP, PSG4, PTPA, RANBP10, RARA, RARG, RBFOX3, RBP2, RBPMS2, RETREG3, RHOC, RNASE13, RNF212B, RPS11, RSPO4, RTL6, SACK1G, SAMD14, SCAMP4, SCIMP, SCN2B, SELENOS, SEMA6B, SH3BGRL3, SH3PXD2A, SHISAL1, SIAH3, SIX5, SLC25A45, SLC28A1, SLC39A13, SLC52A2, SLC5A2, SLC6A17, SLC7A8, SLC8A2, SLC9A1, SMARCC2, SMCR8, SNX12, SNX29, SPATA31F1, SPDEF, SPRED3, SPRYD3, SPSB4, SSTR5, STIM1, STX12, SYCE2, SYNGAP1, SYNGR2, TBC1D13, TEX35, TH, THRA, TIMM8A, TIMP2, TMEM151B, TMEM222, TNF, TNFRSF18, TNFSF13, TPPP, TRAM2, TSC22D3, TYROBP, UBAP2L, UBL4B, UBTF, UBXN7, URM1, VAMP2, VEGFA, WNT7A, WNT7B, XKR7, ZBED3, ZBTB4, ZBTB7A, ZDHHC18, ZFP36L1, ZMYND19, ZNF385A
